Gene lists read by software from the paper's tables and supplementary files (Rummagene). Names were converted to human gene symbols, whatever the organism studied; row order is not kept.

Genes (10): USP18, STAT1, HELZ2, PLSCR1, IFITM1, IFIT1, IFI44L, MX1, DDX60, IFIT3
Column: v1.xml-Table_2-Unnamed_12

Genes (6): TIAM2, LAP3, LDB1, PARP14, RYBP, IFITM1
Column: v1.xml-Table_3-Unnamed_9

Paper: PMC9394925
